Paper: PMC3978886
Gene lists read by software from the paper's tables and supplementary files (Rummagene). Names were converted to human gene symbols, whatever the organism studied; row order is not kept.

Column: gm492-S1.csv--Gene
Caption: to overlap all three commonly applied whole-exome capture kits, containing 9,493 common SNPs (Figure **1**)  Additional file 1List of all candidate SNPs with evaluated properties  Click here for file
Genes (106): DNMT1, COL17A1, C7, IRF6, RYR1, IL12RB2, LAMB3, MMACHC, EGFR, VCAN, ALDOB, TGM6, SYNE1, DNASE2, SLC3A1, AP1S1, PCNT, FZD6, EVC, SCN8A, GRM1, FYCO1, SERPIND1, AICDA, PRKAG2, YBX2, TDRD7, HSPB3, MYO5B, FSHR, MYH3, PSAT1, SOX6, FBP1, ITGA2B, PLCE1, ACAN, TTN, NDUFV3, TEK, NLRP7, SIL1, FERMT1, SYNE2, OBSCN, LAMA3, LTBP2, TRPM6, NLRP2, BLVRA, ADCY10, DST, NPHS2, CYP17A1, CALR3, ADAMTS13, GFRA1, CPAP, NHEJ1, FSHB, GYG1, COL4A4, CDH3, RIN2, ARHGAP24, LRP2, FREM2, HPSE2, BMPER, MYPN, RPN2, AARS1, CNNM2, ASCC1, GRB10, KCNMA1, PDP1, TGFBI, DNAH5, AFG3L2, WNK1, ITPR1, ILK, FLVCR2, COG1, ABCA13, SLC12A6, SPTA1, ABCB11, NFKBIA, CACNA1A, L2HGDH, SLC7A9, DSPP, TMPRSS6, CYP24A1, CDHR1, SUMF1, GPAM, SH3PXD2B, PAX4, IL31RA, ABCA12, HK2, COL18A1, COG4

Column: gm492.pdf-2-Gene
Genes (24): COL4A4, SOX6, VCAN, EVC, SUMF1, FREM2, PDP1, NPHS2, NDUFV3, AARS1, L2HGDH, ABCB11, LAMA3, ABCA13, SLC12A6, DNMT1, HPSE2, IL12RB2, WNK1, GRM1, FERMT1, TDRD7, SERPIND1, COG1
